Paper: PMC13613745
Gene lists read by software from the paper's tables and supplementary files (Rummagene). Names were converted to human gene symbols, whatever the organism studied; row order is not kept.

Column: v1.xml-Table_5-Target
Genes (6): CDK2, ABL1, DHFR, ABCD2, ESR1, ACE

Column: v1.xml-Table_6-Target
Genes (5): FEN1, GBA1, IDH1, ALDH1A1, ADRB2

Column: v1.xml-Table_6-Target_1
Genes (6): PPARG, VDR, TP53, MAPK1, KAT2A, PKM

Column: v1.xml-Table_7-Target
Genes (11): VDR, KAT2A, PPARG, FEN1, PKM, IDH1, ALDH1A1, MAPK1, TP53, GBA1, ADRB2
